Paper: PMC10722764
Source: Rummagene, which extracts columns of genes from supplementary tables. Genes are given as human symbols even where the study used another organism, and not in the table's order.

Column: 13148_2023_1602_MOESM6_ESM.xlsx-up_CR_vs_NCR-Unnamed_14
Caption: RNA was fragmented into approximate 100 nt sequences, and those fragments were incubated with anti-m**6**  Additional file 6: STable 6. Methylated RNA sites in circRNA
Genes (62): APBA2, B3GAT1, BICRAL, BNC2, BRD4, C11orf21, CBLL1, CEMIP2, CIITA, CYTH1, DDX46, DEK, DIDO1, DYNC2I1, EIF3J, FAM78A, FBRSL1, FRMPD3, FYB1, HELZ, KANK1, LITAF, MAML1, MAP7D3, METRNL, MOB2, MRTFA, NCOA6, NCOR2, NEMF, NFATC2, NLRC3, NUCB2, P2RY11, PCBD2, PCNT, PEAK3, PPP1R13B, QPRT, RAI1, RCBTB2, RIOK1, RSBN1L, RSF1, SETBP1, SIPA1L3, SLC24A1, SPATA2L, SRCAP, TARP, THSD1, TMCC3, TOM1L2, TTYH3, TYW1, WDR20, WHAMM, ZBTB35, ZC3H13, ZNF592, ZNF71, ZNF845

Column: 13148_2023_1602_MOESM6_ESM.xlsx-down_CR_vs_NCR-Unnamed_14
Caption: RNA was fragmented into approximate 100 nt sequences, and those fragments were incubated with anti-m**6**  Additional file 6: STable 6. Methylated RNA sites in circRNA
Genes (41): AFF1, ANKRD17, AOAH, B4GALT1, BNIP3L, C19orf47, CDK5RAP2, CTTN, CUL4A, EEA1, EIF3C, FUBP3, FYN, HOMER2, HRH2, IL4R, ITFG2, KIF2A, L3MBTL3, MAP3K1, MPP1, NDRG3, NLK, NOP14, PCBP2, PELI2, PRKCA, RAD21, REPS2, RNF24, SPARC, SYTL4, TCEA1, TP53BP1, TRERF1, TXNDC5, UBR2, WDR1, ZDHHC4, ZNF343, ZNF562

Column: 13148_2023_1602_MOESM5_ESM.xlsx-up_CR_vs_NCR-Unnamed_17
Caption: sequence data have been uploaded Supplement date (Additional file 4: Stable 4, Additional file **5**)  Additional file 5: STable 5. Methylated RNA sites in lncRNA
Genes (109): AP4M1, ARHGEF35, ARIH1, B3GAT1, B4GALNT3, B4GALT1, BMP2K, BTBD2, CACNB3, CAMSAP1, CARD16, CASP1, CCDC157, CD63, CEBPA, CLK3, CLUH, CNOT12, COL6A2, CSNK1D, CTU2, DEXI, DMPK, DOCK9, DTX1, EIF3J, ERCC2, EXD3, FAM174C, FANCA, FEZ1, GZMB, GZMH, HDAC10, HLA-F, IL21R, INAFM1, JDP2, KMT2E, KRTAP5-1, KRTAP5-2, LDB3, LRCH4, MAPK7, MCM7, MFAP4, MFSD12, MMAA, MPG, MRTFA, NCAM1, NCOR2, NHERF1, NLRC5, NOL4L, NPRL3, P2RX1, PARP10, PCBD2, PDE2A, PDE4A, PDGFRB, PDXDC1, PDZD4, PIP5K1B, PITPNB, POMZP3, PPP1R12C, PPP1R35, PRKAR1B, PURB, RAB37, RAD9B, RAVER1, RCBTB2, RGS3, RIPK1, RNF215, RNF43, SAP25, SFSWAP, SIX5, SLC16A3, SLC25A5, SNAPC2, SSR4, STIM1, SUPT4H1, TAF6, TCEAL1, TEKTIP1, THAP7, TLR1, TMEM164, TNRC6C, TRIM73, TRIM74, TSPAN32, TSPOAP1, TTC28, UPK3B, USP47, VPS29, XPA, ZFPM1, ZFTRAF1, ZNF205, ZNF276, ZNF566

Column: 13148_2023_1602_MOESM5_ESM.xlsx-down_CR_vs_NCR-Unnamed_17
Caption: sequence data have been uploaded Supplement date (Additional file 4: Stable 4, Additional file **5**)  Additional file 5: STable 5. Methylated RNA sites in lncRNA
Genes (25): AQR, ARHGAP10, ARMCX3, CCDC32, CTSA, DRC7, EI24, GALNTL6, GPX4, HERPUD2, HEXA, IFI30, LSM6, MAMDC4, MAP2K7, MPP1, PIK3R2, PLTP, PSMG4, RPL23, RUFY1, THAP1, TMEM134, TPM1, ZNF343

Column: 13148_2023_1602_MOESM4_ESM.xlsx-up_CR_vs_NCR-Unnamed_7
Caption: sequences, and those fragments were incubated with anti-m6A antibody (Manga) for 2 h at **4**  Additional file 4: STable 4. Methylated RNA sites in mRNA
Genes (605): ABCC10, ABHD15, ABHD17A, ABHD8, ABI3, ABL1, ACTL10, ADAT3, ADCY9, ADGRL1, ADRB2, AEBP1, AEN, AGAP2, AJM1, AKNA, AMBRA1, ANKLE1, ANO8, APBA2, APC2, APOBR, ARHGAP11A, ARHGAP35, ARID1B, ARL14EP, ARMC5, ARPC5L, ARRB1, ASCL2, ATF5, ATN1, ATP10A, ATXN1L, AUTS2, BAHCC1, BATF, BBC3, BCL9L, BFSP1, BICRA, BLOC1S3, BNC2, BOD1L1, BRD2, BRD4, C11orf24, C17orf67, C6orf47, CACNB1, CALM3, CAPN15, CARD16, CBFA2T2, CBFA2T3, CBLL1, CBX4, CBX6, CBX8, CCDC102A, CCDC107, CCDC120, CCDC180, CCDC71L, CCDC82, CCDC85B, CCM2, CCND2, CCNF, CCPG1, CD7, CD72, CDHR2, CDK13, CEMIP2, CERCAM, CHD8, CHIC2, CHID1, CHST12, CIC, CIITA, CISD3, CLCF1, CLCN7, CLP1, CLPB, CMKLR1, CNOT12, CNOT2, COL18A1, COL6A1, COL6A2, COQ8B, CSK, CST7, CSTF1, CTDP1, CUL7, CXCR3, DAPK3, DBNDD1, DCAF5, DCUN1D3, DDX41, DDX46, DEK, DENND2B, DGCR2, DGKA, DIDO1, DLK2, DNAJC14, DOHH, DOK2, DPP9, DTX1, DTX4, DUSP8, DYNC2I1, EDF1, ENOPH1, EP300, EP400, ERN1, ESF1, EVI2B, EVI5L, F2R, FAM110B, FAM131B, FAM168A, FAM193B, FAM222B, FAM234A, FAM78A, FANCE, FBRSL1, FBXL19, FBXO46, FCER2, FHIP1B, FIBP, FICD, FIZ1, FKBPL, FKRP, FOXD1, FRMPD3, FYB1, FZD2, G6PC3, G6PD, GAS1, GATAD2A, GCC1, GFOD1, GIMAP2, GIMAP5, GIMAP7, GJD3, GLI4, GMEB2, GOLGA8B, GON7, GOT2, GPR132, GPR68, GTF3C4, H2AX, HCFC1, HELZ, HELZ2, HEXIM1, HGH1, HIC2, HMGB1, HOXB4, HOXB7, HS3ST3B1, HSPA13, HTT, ICOSLG, IDUA, IER5L, IFFO1, IFITM2, IL10RA, IL17RA, IL4R, IL9R, ILF3, IQCE, IQCN, IQSEC2, IRF2BP1, IRF2BPL, IRS2, ISOC2, ITGA3, ITPRIPL2, JADE2, JAKMIP2, JRK, KANK1, KAT6A, KBTBD2, KBTBD7, KCTD1, KCTD11, KCTD21, KDM6B, KHNYN, KHSRP, KIAA0513, KIAA0930, KLF13, KLF2, KLHL26, KMT2B, KMT5C, KRABD2, KRIT1, LARP7, LEMD3, LENG1, LENG9, LITAF, LMTK3, LRFN1, LRFN3, LRFN4, LRP3, LRRC14, LRRC23, LRRC25, LRRC4, LRRC61, LRRC8A, LSM4, LTBP4, LYPD2, MAD1L1, MAFB, MAFK, MAML1, MAP1S, MAP3K10, MAP3K11, MAP3K9, MAP7D3, MARCHF9, MAZ, MCM7, MCOLN1, MED11, MED16, MED26, MEFV, MEGF8, MEPCE, METRNL, MEX3D, MIDEAS, MMP17, MMP25, MOB2, MRM2, MRM3, MRPL10, MRPL14, MT2A, MTCL2, MTG2, MTHFSD, MXRA7, MYO15B, MYO6, MYO9B, MYPOP, NAA60, NAAA, NAB2, NANP, NCAM1, NCKAP5L, NCLN, NCOA6, NCOR2, NDOR1, NECTIN1, NEMF, NFATC1, NFE2L1, NFIC, NIBAN3, NLRC3, NMT1, NOD1, NOM1, NOTCH1, NRXN2, NUCB2, NUMBL, OLIG1, ORAI2, OSBPL5, P2RY11, PAK6, PARP10, PATZ1, PAX5, PCDH1, PCIF1, PCNT, PCNX3, PDE4A, PDP2, PDPK1, PDZD4, PEAK3, PER1, PES1, PEX6, PHETA1, PHF21A, PIAS4, PIGG, PIP5K1C, PKD1, PKDREJ, PLAGL2, PLEKHF1, PLEKHG2, PLEKHG3, PLEKHO2, PLXNA3, PNPLA6, POLR2A, POM121, POP1, PPARD, PPFIA3, PPP1R12C, PPP1R13B, PPP1R18, PPP1R3D, PPP1R9B, PPP5C, PQBP1, PRAG1, PRDM8, PRICKLE3, PRICKLE4, PRKD2, PRKRIP1, PRMT2IP, PROB1, PRR12, PRR5, PRRC2B, PRSS36, PTCH1, PYM1, QSOX2, RAB15, RAB20, RAB35, RAB40C, RAI1, RALGDS, RAPGEF1, RAPGEF3, RARA, RDH13, REPIN1, RETREG3, REXO1, RFXAP, RGS3, RGS9, RHOBTB2, RILPL1, RIMBP3, RIMBP3C, RIN3, RIOK1, RIPOR1, RNASE6, RNF138, RNF215, RNF40, RP9, RPP25, RPS6KB2, RPUSD1, RRAS, RRP1, RSBN1L, RSF1, RTL10, RTL5, RTL8A, RTL8C, RTN4R, RUSC2, S1PR2, S1PR5, SAC3D1, SACK1G, SART3, SBK1, SCAF1, SDHAF1, SDK2, SECISBP2L, SEMA7A, SETBP1, SETD1A, SETD1B, SH3TC1, SIK2, SIN3B, SIPA1L3, SLC16A3, SLC24A1, SLC25A35, SLC38A10, SLC39A14, SLC43A2, SLC6A16, SLC7A1, SLCO4C1, SLX9, SMAD7, SMG8, SMPD1, SNPH, SNRNP35, SNX8, SOCS1, SOCS7, SOWAHD, SPATA2L, SPN, SPON2, SPOP, SPOUT1, SPSB2, SPTB, SRCAP, SRP19, ST14, ST3GAL2, STAG2, STAT5A, STBD1, STK11, STX16, SURF6, SYNGAP1, TAF2, TAF6L, TAOK2, TBC1D10B, TBC1D9B, TBL3, TBX21, TCEA2, TCL1A, TECPR1, TENT5A, TET2, TGFB3, TGIF2, THBD, THOC2, THSD1, TIAM1, TICAM1, TIMM10B, TIMM29, TJAP1, TLE1, TMCC3, TMEM186, TMEM229B, TMEM250, TMEM63C, TMTC2, TMUB1, TNFRSF13C, TNFRSF1A, TNRC18, TOM1L2, TONSL, TOP1MT, TOP3A, TOR4A, TOX, TRAPPC1, TRAPPC14, TRIM26, TRIM41, TRIM56, TRMT61A, TRUB2, TSC1, TSC22D4, TSFM, TSNARE1, TSPAN17, TSPAN32, TSPOAP1, TSR3, TULP4, TUT1, TYW1, U2AF2, UBALD1, UBALD2, UBE2O, UBL3, UCP3, UFM1, UHRF1, ULK1, UPF1, UPF3A, UQCC3, URGCP, USP27X, USP35, USP36, USP42, USP51, WDR20, WDR55, WDR81, WDR91, WHAMM, WHRN, WIPF2, WIZ, WWP2, ZBTB10, ZBTB22, ZBTB3, ZBTB35, ZBTB45, ZBTB9, ZC3H10, ZC3H12D, ZC3H13, ZC3H18, ZC3H4, ZCCHC3, ZCCHC8, ZDHHC14, ZER1, ZFP41, ZFP57, ZFP64, ZFPM1, ZFYVE28, ZKSCAN1, ZMIZ2, ZMYND19, ZNF174, ZNF213, ZNF232, ZNF276, ZNF316, ZNF319, ZNF324B, ZNF398, ZNF408, ZNF469, ZNF526, ZNF580, ZNF592, ZNF628, ZNF646, ZNF653, ZNF655, ZNF668, ZNF703, ZNF71, ZNF746, ZNF747, ZNF771, ZNF775, ZNF777, ZNF783, ZNF786, ZNF79, ZNF821, ZNF830, ZNF831, ZNF835, ZNF837, ZNF839, ZNF853, ZNF865, ZSCAN25

Column: 13148_2023_1602_MOESM4_ESM.xlsx-down_CR_vs_NCR-Unnamed_7
Caption: sequences, and those fragments were incubated with anti-m6A antibody (Manga) for 2 h at **4**  Additional file 4: STable 4. Methylated RNA sites in mRNA
Genes (106): ADAM9, ADAT1, AFF1, AKTIP, ALG9, ANAPC11, APOBEC3A, APOBEC3B, ASPSCR1, ATXN7L1, BAD, BNIP3L, BRI3BP, C19orf47, CABIN1, CBX1, CDK2AP1, CDK5RAP2, CIAO3, CTTN, DAB2, DCAF11, DNAH2, EEA1, EIF3C, EIF4B, ENO3, FBXL12, FDXR, FKBP8, FUBP3, GNPNAT1, GPR152, GSS, GTF3C1, HNRNPK, HOMER2, HOOK2, ITFG2, ITPR3, KCNC3, KIF2A, L3MBTL3, LACTB, LOXHD1, MCTP1, MDC1, METAP1, MLH3, MRPS23, MYL6B, MYZAP, NDRG3, NECAB3, NOP14, NUB1, NUGGC, PCBP2, PDK3, PELI2, PEX11G, PF4, PKD1, PLCD3, PRKAR2B, PRKCA, RAD21, RBBP9, REPS2, RPL18A, RPL27, RPL27A, RPL34, RPL36A, RPL6, RPLP0, RPS16, RPS21, RPS3, RPS4X, RPS6, SAE1, SAMTOR, SEH1L, SNX24, SPART, SPINT2, SRRT, SYTL4, TCEA1, TEF, TLE2, TMEM41B, TP53BP1, TPP2, TREML1, TXNDC5, UBR2, UVSSA, YIF1B, ZDHHC4, ZHX1, ZNF346, ZNHIT1, ZSCAN12, ZSCAN30

Column: 13148_2023_Article_1602.nxml--GeneName
Caption: The 2**5**  The 25 most differentially expressed mRNAs based on P valueTMSB4XP4HLA-DRAHLA-DRB1HLA-CCTAG2TP53TG3BHBG2PREX1NT5DC4POP7ZNF683IFI27FOLH1C4BPATACSTD2NXF3HLA-DQB1TBC1D3DBOKPRSS50CYP4F3LPTRACIGHV4-34C21orf81BASP1
Genes (24): BNIP3L, CCDC32, CDK5RAP2, CTSA, CTTN, FDXR, GSS, HOMER2, MAMDC4, MAP2K7, MRPS23, MYZAP, NDRG3, PIK3R2, RNF24, RPS21, RPS6, SAE1, SRRT, TCEA1, THAP1, TP53BP1, ZDHHC4, ZNF343

Column: 13148_2023_Article_1602.nxml--GeneID
Genes (21): BASP1, BOK, C4BPA, CTAG2, FOLH1, HBG2, HLA-C, HLA-DQB1, HLA-DRA, HLA-DRB1, IFI27, NCOR2, NT5DC4, NXF3, POP7, PREX1, PRSS50, TACSTD2, TBC1D3D, TP53TG3B, ZNF683
